Paper: PMC4837594
Gene lists read by software from the paper's tables and supplementary files (Rummagene). Names were converted to human gene symbols, whatever the organism studied; row order is not kept.

Column: 13100_2016_64_MOESM5_ESM.xlsx-Sheet1-Unnamed_1
Genes (13): ACTB ATM ATR CHEK1 CHEK2 CSNK1A1 CSNK2A2 GAPDH GSK3A GSK3B MAP3K1 MAPK8 PDPK1
